Paper: PMC3584721
Gene lists read by software from the paper's tables and supplementary files (Rummagene). Names were converted to human gene symbols, whatever the organism studied; row order is not kept.

Column: bcj201247x2.xls-S-Table_3-Unnamed_0
Caption: Click here for additional data file
Genes (175): ABL2, ACTN3, ADAMTS19, ADAMTS2, ADGRA2, AKAP1, AKAP11, AKAP8, AKAP9, AKT1, ALOX12B, ARAF, ASPSCR1, ATM, BAD, BCAN, BLM, BRAF, BRD7, BTBD7, CAMTA1, CD68, CDH11, CDH9, CDHR1, CELSR2, CENPF, CMTM4, COL10A1, COL12A1, COL6A3, CRLF2, CTNNB1, CTNND2, CYBB, CYP3A43, DAB1, DCHS2, DDX10, DDX20, DDX53, DIS3, EGFR, EML4, EPHA2, EPHA8, EPHB2, ERBB3, ETV5, EXT2, EZH2, FANCA, FANCF, FGFR1, FGR, FIP1L1, FLT4, GATA2, GPHN, HEPACAM2, HOXA13, HSD17B1, IGF1R, IKBKE, ILK, INSRR, IQGAP3, IRF4, IRS4, ITGA6, ITGA7, ITGB1, JAKMIP1, KMT2A, KRAS, LAMA5, LAMB2, LAMC2, LHX5, LPP, LRFN5, LRP1, LRP11, LRP2, LRP8, MAF, MAML1, MAP2K2, MAP3K11, MED1, MITF, MLLT10, MLLT3, MMP15, MRTFA, MSH6, MTOR, MUC16, MUSK, MYH11, MYH13, MYH2, MYH4, MYH8, MYH9, NACA, NCAM2, NCOA2, NDOR1, NRAS, NSD1, NSD2, NTRK2, NUP155, NUP160, NUP188, NUP98, PAK6, PARP1, PARP15, PARP4, PAX3, PAX7, PBRM1, PBX1, PCDH10, PCDH15, PCDH17, PCDH20, PCDHGC3, PDE4DIP, PIK3CA, PKHD1, PKHD1L1, PLEKHG2, PRDM10, PRDM16, PRDM2, PRDM7, PRKCI, PRKD3, RAF1, RB1, RELN, RIF1, RIMS2, RNF213, RPN1, RUNX1T1, SDK1, SHC4, SIGLEC1, SLC45A3, SLITRK2, SRGAP3, STAM2, STAT3, TAF15, TAF9, TENT5C, TEP1, TET2, THBS1, TLN2, TNC, TNFRSF10A, TNFRSF17, TRIM24, TYK2, UGT2A3, USP7, VCAN, WNT5B, WRAP53, XPA

Column: bcj201247x2.xls-S-Table_4-Unnamed_0
Caption: Click here for additional data file
Genes (503): ABCA12, ABCD1, ACAT1, ACTN3, ACVR1C, ADAM29, ADAMTS1, ADAMTS18, ADAMTS19, ADAMTS2, ADAMTS7, ADAMTS9, ADAMTSL1, ADGRA2, ADGRG4, ADGRL2, ADGRL3, ADNP2, ADPRHL1, AFF1, AFF2, AGAP2, AGBL1, AHNAK2, AKAP1, AKAP8, AKT1, ALDH1L1, ALOX12B, ALOX15B, ALPK2, ALX1, AMT, ANAPC2, ANGPTL5, ANK2, ANKRD30A, ANKRD50, ANXA13, AP1M1, APBA2, ARHGAP15, ARHGAP21, ARHGAP45, ARHGEF11, ARHGEF17, ARMC9, ARPP21, ASCC2, ASH1L, ASPM, ATG2A, ATM, ATP9A, AUTS2, AVPR1B, BCAN, BCL9, BCS1L, BLTP1, BLTP2, BRAF, BRINP3, BSN, BTBD7, C3, C5, CACNA1C, CAMTA1, CCDC171, CCDC40, CCSER1, CD109, CD163, CD1B, CD40, CDC20B, CDC42BPB, CDH11, CDON, CECR2, CELSR2, CENPF, CEP290, CEP89, CHD3, CHIA, CHL1, CHLSN, CHRM2, CHRNA6, CLCN1, CLIC5, CLIP2, CNOT12, CNTN5, CNTRL, COG5, COL12A1, COL16A1, COL17A1, COL19A1, COL6A3, COL7A1, CORIN, CSMD3, CSNK1G3, CSPG4, CSRNP3, CTBP2, CTNND2, CUBN, CUL5, CYP2F1, DCHS1, DCHS2, DDX31, DDX55, DIAPH2, DIS3, DMXL1, DNAH11, DNAH5, DNAH9, DNAI7, DOP1B, DSG1, DSPP, DST, EFHC1, EGFR, EPB41L3, EPHA8, EPHB2, ERBB3, ERBIN, ESYT1, ETNK1, ETV1, EXOC3L2, EYS, F5, FAABTP, FADS2, FAM120A, FAM217A, FBN3, FGFR1, FHDC1, FHOD1, FLG, FMN1, FOLR2, FRMPD1, GABRB3, GAL3ST2, GLB1L2, GLI1, GLI3, GNAT2, GNG5, GNPAT, GOLGA7, GPC6, GPD1, GPR142, GPR155, GPR158, GPRC6A, GPRIN2, GRIA2, GRIK2, GRIN2C, GRK2, GRM7, GTF3C1, GYPE, H1-3, H2BC17, HAS2, HCLS1, HDGF, HEATR3, HEPHL1, HHATL, HK3, HOPX, HOXB9, HPD, HPSE2, HS6ST3, HSD17B1, HVCN1, IGF1R, IKBIP, IKBKE, IL27, IL4I1, IL6ST, IRF4, ITFG1, ITGA10, ITGB1, ITIH6, JAG2, JMJD4, KATNIP, KCNH4, KCNJ14, KCTD3, KIAA0319, KIF3C, KLHL32, KLHL6, KMT2A, KRAS, KRT19, KRT6A, KRT8, L1CAM, LAMA5, LAMB1, LAMB2, LGI3, LGR6, LMF2, LPIN3, LRFN5, LRP1B, LRP2, LRP8, LRRC27, LRRK2, LUZP2, LYST, MACF1, MAGEC1, MAGED1, MAP2K2, MDC1, MDN1, MECOM, MED29, MEGF8, MIDEAS, MINAR1, MKRN3, MMP15, MRC2, MSLN, MT1M, MTCL1, MTCL2, MTREX, MUC16, MUC17, MUC4, MXRA5, MYH11, MYH15, MYH8, MYH9, MYMK, MYO1E, MYO9A, MYOCD, NASP, NAT10, NAV3, NBAS, NCAM2, NCOR1, NDOR1, NDST4, NEBL, NEFH, NKAPL, NLRP7, NMD3, NME7, NOM1, NOP56, NOS1, NRAS, NRG3, NRXN1, NSD2, NT5C3B, NTM, NTRK2, NUP155, NUP160, NUP93, NUTM1, OR2B11, OR2C3, OR4A15, OR4C12, OR51I1, OR51V1, OR5AP2, OR5T3, OR8D1, OR8H1, P2RX2, PACS2, PAG1, PAMR1, PATZ1, PBRM1, PCARE, PCDH10, PCDH15, PCDH17, PCDH20, PDE11A, PDIA6, PDZD7, PFKL, PKD1L1, PKHD1, PKHD1L1, PKP1, PLCB4, PLD2, PLEKHG2, PNPT1, POLE, POLR1C, POLR3A, PON3, PRKD3, PROSER2, PRPF8, PRR15, PRR23C, PRSS27, PSG11, PTCHD4, PTGFR, PTPN21, PUS7L, QRICH2, RAB29, RAB8A, RAD50, RAD54L2, RALGAPA1, RALGAPB, RALGPS2, RB1, RBKS, RBMS3, RELN, RESF1, RFX1, RHBG, RIC3, RIF1, RIMS2, RLN3, RNF213, RNF44, RNF8, ROR1, RTL3, RYR1, RYR3, SACM1L, SAFB, SAMHD1, SCN10A, SCN5A, SDK1, SDR16C5, SEC13, SEC14L5, SEMA3F, SENP1, SERPINA9, SERPINE2, SERPINH1, SETBP1, SETX, SHF, SHROOM2, SI, SIGLEC1, SIPA1L2, SKP2, SLAMF1, SLC12A2, SLC38A9, SLC4A1AP, SLC4A5, SLC6A12, SLC6A7, SLCO1B3, SLCO4C1, SLITRK2, SMARCA4, SNX15, SORCS2, SOWAHC, SPATA17, SPATC1, SPATS2, SPEF2, SPG11, SPNS1, SPOCK1, SPPL2C, SPRED1, SPRR3, ST13, ST18, STAM2, STPG4, STRN4, STX4, SYDE2, SYNE2, SYT10, SYT3, SYTL2, TAS2R38, TBC1D1, TBC1D8, TECRL, TENM1, TENM4, TENT5C, TGFBR2, TH, THBS1, THSD7A, TJP3, TLN2, TMEFF2, TMEM131L, TNC, TNNI3K, TNNT3, TP53, TRAF1, TRAPPC10, TRH, TRIB2, TRIO, TRPV5, TSHZ3, TSPO2, TTC21A, TTF1, TTN, TTYH1, TXK, TXNDC5, TYK2, UBA3, UBN1, UBTF, UGGT1, UQCC2, URB2, USH2A, USP48, USP49, USP7, UTP20, UVRAG, VCAN, VMP1, VWA2, VWCE, XKR6, ZAN, ZBTB16, ZBTB22, ZBTB3, ZBTB32, ZBTB45, ZC3H6, ZMYM4, ZNF148, ZNF354B, ZNF408, ZNF416, ZNF430, ZNF461, ZNF469, ZNF558, ZNF569, ZNF578, ZNF630, ZNF655, ZNF677, ZNF701, ZNF737, ZNF837, ZNF93, ZP3, ZZEF1

Column: bcj201247x2.xls-S-Table_5-Unnamed_0
Caption: Click here for additional data file
Genes (189): ACTN3, ADAMTS19, ADAMTS2, ADGRA2, ADGRG4, AGAP2, AKAP1, AKT1, AMT, ANK2, AP1M1, ARHGAP45, ARPP21, ASH1L, ATG2A, ATP9A, AUTS2, AVPR1B, BCAN, BCL9, BCS1L, BLTP1, BLTP2, BRAF, BRINP3, BTBD7, CAMTA1, CCDC171, CD1B, CDC42BPB, CDH11, CELSR2, CHL1, CHLSN, CLIP2, CNOT12, CNTRL, COG5, COL12A1, CSMD3, CSNK1G3, CUBN, DCHS2, DIAPH2, DIS3, DNAH5, EPHA8, EPHB2, ETV1, FADS2, FAM217A, FGFR1, FMN1, FRMPD1, GLI1, GNPAT, GPRC6A, GPRIN2, GRIA2, GRIN2C, HAS2, HCLS1, HDGF, HEATR3, HHATL, HK3, HOPX, HPSE2, HSD17B1, IGF1R, IL6ST, IRF4, ITGB1, JAG2, KCNJ14, KCTD3, KLHL32, KLHL6, KRAS, KRT6A, LAMA5, LAMB2, LPIN3, LRFN5, LRP8, LUZP2, LYST, MAP2K2, MECOM, MT1M, MYH11, MYH8, MYH9, MYMK, MYO9A, NASP, NAV3, NCOR1, NDOR1, NEBL, NMD3, NSD2, NTRK2, OR51V1, PAG1, PAMR1, PCDH10, PCDH20, PDE11A, PDZD7, PKHD1, PKHD1L1, PKP1, PLEKHG2, POLR1C, PON3, PRSS27, PTGFR, RAB29, RAD50, RAD54L2, RALGAPB, RB1, RBKS, RBMS3, RELN, RFX1, RHBG, RIC3, RIF1, RIMS2, RNF44, RNF8, RTN2, RYR1, SCN5A, SDK1, SEC13, SEMA3F, SETX, SHF, SIGLEC1, SKP2, SLC12A2, SLC4A5, SLCO1B3, SLITRK2, SMARCA4, SORCS2, SPATC1, SPATS2, SPEF2, SPG11, SPNS1, SPRED1, ST13, STAM2, STRN4, STX4, SYT10, TBC1D1, TENT5C, THBS1, TJP3, TMEFF2, TMEM131L, TNC, TNNI3K, TP53, TRAPPC10, TRIO, TRPV5, TSHZ3, TTYH1, UBA3, UBN1, USH2A, VCAN, VMP1, VWA2, XKR6, ZBTB22, ZBTB45, ZMYM4, ZNF148, ZNF569, ZNF578, ZNF630, ZZEF1

Column: bcj201247x2.xls-S-Table_6-Unnamed_0
Caption: Click here for additional data file
Genes (8): ALOX12B, DIS3, KRAS, LRP1B, NRAS, NSD2, PKHD1, TENT5C

Column: bcj201247x2.xls-S-Table_7-Unnamed_0
Caption: Click here for additional data file
Genes (78): ACTN3, ADGRA2, AKAP1, AKT1, ARHGAP45, AVPR1B, BCL9, BCS1L, CLIP2, CNTRL, EPHA8, EPHB2, ETV1, FADS2, GLI1, GRIA2, GRIN2C, HDGF, HEATR3, HHATL, HK3, HOPX, HSD17B1, KCNJ14, KCTD3, KLHL32, KRAS, KRT6A, LPIN3, LRFN5, LUZP2, MAP2K2, MT1M, MYH9, MYMK, NASP, NDOR1, NMD3, NTRK2, OR51V1, PAG1, PAMR1, PDZD7, PRSS27, PTGFR, RAB29, RAD50, RBMS3, RHBG, RIC3, RIF1, RIMS2, RNF44, RNF8, RTN2, RYR1, SCN5A, SDK1, SEMA3F, SHF, SMARCA4, SPATC1, SPG11, SPNS1, STAM2, STRN4, STX4, SYT10, THBS1, TMEFF2, TRPV5, TTYH1, UBA3, VCAN, VMP1, XKR6, ZBTB22, ZNF578

Column: bcj201247x2.xls-S-Table_8-Unnamed_0
Caption: Click here for additional data file
Genes (71): ACTN3, ADGRA2, AKAP1, AKT1, ARHGAP45, AVPR1B, BCL9, BCS1L, CNTRL, EPHA8, EPHB2, ETV1, FADS2, FARP1, GLI1, GRIA2, GRIN2C, HDGF, HEATR3, HK3, HSD17B1, KCNJ14, KCTD3, KRAS, KRT6A, LPIN3, LRFN5, LUZP2, MAP2K2, MT1M, MYH9, NASP, NDOR1, NMD3, NTRK2, OR51V1, PAG1, PDZD7, PRSS27, PTGFR, RAB29, RAD50, RBMS3, RHBG, RIC3, RIF1, RIMS2, RNF113B, RNF44, RNF8, RYR1, SCN5A, SDK1, SEMA3F, SHF, SMARCA4, SPATC1, SPG11, STAM2, STRN4, STX4, SYT10, THBS1, TMEFF2, TRPV5, TTYH1, VMP1, WNT10A, XKR6, ZBTB22, ZNF578

Column: bcj201247x2.xls-S-Table_9B-Unnamed_0
Caption: Click here for additional data file
Genes (190): ACTN3, ADAMTS19, ADAMTS2, ADGRA2, ADGRG4, AKAP1, AKT1, AMT, ANK2, AP1M1, ARHGAP45, ASH1L, ATP9A, AUTS2, AVPR1B, BCAN, BCL9, BCS1L, BLTP1, BLTP2, BRAF, BRINP3, BTBD7, CAMTA1, CD1B, CDC42BPB, CDH11, CELSR2, CHL1, CNOT12, CNTRL, COG5, COL12A1, CSMD3, CSNK1G3, CUBN, DCHS2, DIAPH2, DNAH5, EPHA8, EPHB2, ETV1, FADS2, FARP1, FGFR1, FMN1, FRMPD1, GLI1, GNPAT, GPRC6A, GPRIN2, GRIA2, GRIN2C, HAS2, HCLS1, HDGF, HEATR3, HK3, HPSE2, HSD17B1, IGF1R, IL6ST, IRF4, ITGB1, JAG2, KCNJ14, KCTD3, KLHL6, KRAS, KRT6A, LAMA5, LAMB2, LPIN3, LRFN5, LRP8, LUZP2, LYST, MAP2K2, MT1M, MYH11, MYH8, MYH9, MYO9A, NAV3, NCOR1, NDOR1, NEBL, NMD3, NSD2, NTRK2, OR51V1, PAG1, PCDH10, PCDH20, PCDHGA1, PCDHGA10, PCDHGA11, PCDHGA12, PCDHGA2, PCDHGA3, PCDHGA4, PCDHGA5, PCDHGA6, PCDHGA7, PCDHGA8, PCDHGA9, PCDHGB1, PCDHGB2, PCDHGB3, PCDHGB4, PCDHGB5, PCDHGB6, PCDHGB7, PCDHGC3, PCDHGC4, PCDHGC5, PDE11A, PDZD7, PKHD1, PKHD1L1, PKP1, PLEKHG2, POLR1C, PON3, PRSS27, PTGFR, RAB29, RAD50, RAD54L2, RB1, RBKS, RBMS3, RELN, RFX1, RHBG, RIC3, RIF1, RIMS2, RNF113B, RNF44, RNF8, RYR1, SCN5A, SDK1, SEMA3F, SETX, SHF, SIGLEC1, SKP2, SLC12A2, SLC4A5, SLCO1B3, SLITRK2, SMARCA4, SORCS2, SPATC1, SPATS2, SPRED1, ST13, STAM2, STRN4, STX4, SYT10, TBC1D1, TENT5C, THBS1, TJP3, TMEFF2, TMEM131L, TNC, TNNI3K, TP53, TRIO, TRPV5, TSHZ3, TTYH1, UBN1, USH2A, VMP1, VWA2, WNT10A, XKR6, ZBTB22, ZBTB45, ZMYM4, ZNF148, ZNF569, ZNF578, ZNF630, ZZEF1

Column: bcj201247x2.xls-S-Table_10-Unnamed_0
Caption: Click here for additional data file
Genes (1209): A2M, AADAT, AASS, ABCA12, ABCA13, ABCC1, ABCE1, ABTB3, ACAD11, ACAD9, ACBD3, ACBD5, ACOXL, ACTL6A, ACTN3, ACTRT1, ADAM17, ADAM18, ADAM22, ADAM29, ADAM9, ADAMTS1, ADAMTS18, ADAMTS19, ADAMTS2, ADAMTS20, ADAMTS8, ADAMTS9, ADAMTSL1, ADAMTSL3, ADCY2, ADGRF4, ADGRG4, ADGRV1, ADNP, AFF1, AFG3L2, AGBL4, AKAP6, ALCAM, ALDH1A2, ALDH1L1, ALDH1L2, ALMS1, ALOX12B, ALOX15B, ALOXE3, ALPK2, AMT, ANGPTL5, ANK2, ANKRD30A, ANKRD50, ANTXR2, ANXA13, ANXA2, AP1M1, APOH, AQP7, ARFGEF3, ARHGAP15, ARHGAP26, ARHGEF10, ARHGEF15, ARHGEF28, ARHGEF3, ARID1A, ARID2, ARID3C, ARID4A, ARL15, ARMC9, ARPP21, ARRDC1, ASB15, ASH1L, ASH2L, ASNS, ASPM, ATAD3A, ATG7, ATM, ATOH1, ATOH8, ATP10B, ATP1A4, ATP2C1, ATP4B, ATP6V0A1, ATP6V1C2, ATP7B, ATP8B4, ATP9A, AUTS2, AXIN2, AXL, B3GLCT, B4GALNT4, BABAM2, BACE2, BAG4, BAIAP2L1, BAZ2B, BCAN, BCAP29, BCAS4, BCKDHB, BICC1, BLMH, BLTP1, BLTP2, BMAL2, BMP6, BORCS5, BRAF, BRCA1, BRINP2, BRINP3, BSN, BTBD7, BTLA, BTRC, C5, CA3, CACNA1A, CACNA1B, CACNA1C, CADPS, CALCR, CALR3, CAMK1D, CAMK4, CAMLG, CAMTA1, CANT1, CAPG, CAPN12, CAPZA1, CARD11, CASK, CASP8AP2, CBLB, CBLN1, CCL2, CCND1, CD109, CD14, CD163, CD1B, CD200, CD244, CD247, CD300LG, CD3G, CDC20B, CDC25C, CDC42BPB, CDH11, CDH19, CDH2, CDH20, CDH8, CDK14, CDK4, CDK5RAP1, CDON, CDYL, CECR2, CELSR2, CENPF, CEP112, CEP162, CEP170, CEP290, CEP89, CERS3, CETN2, CFAP251, CFTR, CGN, CHD3, CHD9, CHIA, CHL1, CHRM2, CHRM3, CHRNA5, CHRNA6, CHRNB2, CHRNB3, CHRND, CHST5, CKAP5, CKM, CLCN1, CLIC4, CLMN, CLTC, CMBL, CMKLR1, CMTM2, CMTM7, CMYA5, CNBD1, CNGB3, CNOT12, CNOT6, CNOT6L, CNTN3, CNTN4, CNTN5, CNTNAP2, CNTNAP5, CNTRL, COG5, COL12A1, COL16A1, COL17A1, COL19A1, COL1A1, COL21A1, COL23A1, COL3A1, COL4A3, COL4A6, COL5A2, COL7A1, COPG1, COPS3, CORIN, COX11, CPAP, CPEB4, CPSF3, CPXM2, CRB1, CREBBP, CRHBP, CRYBG2, CSDE1, CSMD2, CSMD3, CSNK1G3, CSPG4, CTCFL, CTNNA3, CTNNAL1, CTNND1, CTNND2, CTTN, CUBN, CUEDC2, CUL5, CUL7, CYC1, CYLD, CYP11B2, CYP2F1, CYP8B1, DAPK1, DCC, DCHS1, DCHS2, DCT, DDX11, DDX23, DDX25, DENND1B, DENND2B, DENND4C, DENND6A, DHDDS, DHX15, DIAPH2, DISP2, DKK2, DLG2, DMXL1, DMXL2, DNAH11, DNAH5, DNAH9, DNAI7, DNAJA1, DNAJC14, DNM2, DNMT3B, DOCK10, DOCK3, DOCK4, DOCK8, DONSON, DOP1B, DOT1L, DPP6, DPY19L2, DRD2, DRD3, DROSHA, DSCAM, DSG1, DSPP, DST, DYSF, EDDM3A, EED, EFCAB3, EFHC1, EFNA4, EGFR, EGLN3, EGR1, EHBP1, EHMT1, ELAVL2, ELF2, ELOVL3, EMID1, EP400, EPB41L3, EPHA5, EPHA6, EPHA7, EPHB1, EPHB3, EPHB4, ERBB3, ERBIN, ERC1, ESR1, ETNK1, EVI5, EWSR1, EXOC6, EXOSC2, EYA4, F3, F5, FA2H, FAABTP, FAF1, FAM120A, FAM120B, FAM234B, FAM47B, FANCB, FAT3, FBN3, FBXL13, FBXL19, FBXW12, FCGBP, FCHSD2, FCRL2, FEN1, FFAR2, FGA, FGF6, FGFR2, FGG, FKBP5, FLG, FLNC, FLRT2, FMN1, FMO1, FNBP1, FNDC3A, FNTB, FOXK1, FOXP1, FOXP2, FRK, FRMD3, FRMPD1, FRYL, FXYD6, G6PC2, GAA, GAB2, GABRA1, GABRB1, GABRB2, GABRB3, GABRG1, GABRR3, GAL3ST3, GALNT18, GALNT9, GAS2L3, GCSAM, GHR, GIT1, GJB4, GLIPR1L2, GLP2R, GLRA1, GLT6D1, GMCL1, GNAL, GNB3, GNMT, GNPAT, GP2, GPC6, GPD1, GPI, GPR143, GPR155, GPR158, GPR83, GPRC6A, GPRIN2, GRB2, GRIA2, GRIA4, GRID1, GRIK1, GRIK2, GRIP1, GRM7, GRM8, GSE1, GSTO2, GTF2F2, GTF3C1, GUCY1A2, H2AC6, H3C1, H4C4, HACD1, HAO1, HAS2, HCAR2, HCAR3, HCFC2, HCLS1, HCN1, HCN2, HDAC9, HECW1, HEPHL1, HES3, HEXB, HIPK1, HIVEP1, HIVEP3, HKDC1, HLA-A, HMGCL, HMGCR, HMGCS2, HNF4A, HNMT, HOXD13, HPD, HPSE2, HRH4, HS2ST1, HS3ST4, HS6ST3, HSD17B1, HSP90AB1, HSPA4, HSPA8, HTR1A, HTR3D, IARS1, IBTK, IDE, IDH3A, IFI44, IFNAR2, IFT122, IGF1R, IGF2BP1, IGSF3, IGSF5, IHH, IKBKB, IL10RA, IL24, IL36R, IL4R, IL6ST, IMMP2L, INSR, INTS12, INTS4, IPMK, IPPK, IRAG1, IRAG2, IRF4, IRF8, IRGC, IRX5, ITFG1, ITGA10, ITGAE, ITGB1, ITGB6, ITIH6, IVNS1ABP, JAG2, JAK2, JAM3, JMJD4, JUND, KATNIP, KCNA4, KCNC1, KCNH1, KCNH4, KCNH5, KCNH7, KCNJ12, KCNT2, KCTD1, KCTD17, KCTD19, KCTD7, KHDRBS3, KIAA0319, KIAA0319L, KIAA1614, KIF1A, KIF3C, KIF6, KIFBP, KIFC1, KIR2DS4, KIRREL3, KLHL6, KLK15, KLK9, KLRC2, KMT2A, KMT2C, KRABD2, KRAS, KRT31, KSR2, LAMA2, LAMA4, LAMA5, LAMB1, LAMB2, LAMC3, LARS2, LCE3A, LGALS3, LGR5, LILRA2, LIPC, LIX1L, LMBR1L, LMO2, LMOD3, LNP1, LOXL2, LPO, LRIG3, LRP1B, LRP2, LRP6, LRP8, LRRC36, LRRC41, LRRC4C, LRRK2, LRRN3, LRTM2, LSM14A, LTO1, LUM, LY6H, LYPD4, LYST, LZTR1, MAB21L2, MACF1, MACROH2A2, MAGEC1, MAGED1, MAGEL2, MAN1A1, MAOA, MAP1LC3B, MAP2K3, MAP2K4, MAP3K1, MAP3K14, MAP4K4, MAPK4, MARK2, MASP1, MATK, MBD1, MCF2L, MCM4, MCTP2, MCTS1, MDC1, MDM4, MDN1, ME3, MEF2A, MEGF9, MELK, METAP2, METTL2B, METTL9, MFN1, MGA, MID2, MIGA2, MINAR1, MIPEP, MKRN3, MLKL, MLPH, MMP16, MMP17, MOGAT3, MON2, MOXD1, MPDZ, MPHOSPH9, MPL, MRC2, MRE11, MRPL15, MRPS27, MSRB3, MT1A, MTCL1, MTDH, MTMR1, MTMR11, MTMR2, MTR, MTREX, MUC16, MUC17, MUC2, MUC6, MXRA5, MYH10, MYH11, MYH8, MYO10, MYO18B, MYO1C, MYO1E, MYO3A, MYO5A, MYO6, MYO9A, MYOCD, MYOM2, MYOM3, MYSM1, MYT1, N4BP1, NAALADL2, NABP1, NAV2, NAV3, NBEA, NBN, NBPF15, NBPF3, NCAM2, NCAPD3, NCKAP1, NCLN, NCOA3, NCOR1, NDRG3, NDST4, NDUFA5, NEB, NEBL, NEDD1, NEFH, NELFA, NES, NFATC3, NFIA, NFIB, NHERF1, NID1, NMRK2, NNT, NOLC1, NOM1, NOS1, NOTCH4, NPAS3, NPFFR2, NPLOC4, NPR2, NPY2R, NR2F2, NR3C2, NR6A1, NRAS, NRG1, NRG3, NRP2, NRXN1, NRXN3, NSD2, NSD3, NSMCE2, NSUN2, NT5C3B, NTN1, NUCB2, NUMA1, NUMB, NUP155, NUP160, NUP210, NUP210L, NUP214, NUP93, NYAP2, OBSCN, OCM, ODF1, OLFM3, OPRL1, OR12D2, OR1G1, OR1L6, OR2A14, OR2G2, OR2K2, OR2L8, OR4D5, OR4E2, OR4K14, OR5AP2, OR5D16, OR5H14, OR5P3, OR8D1, OR8J3, OR8K3, OSBP, OSBP2, OSBPL6, OSBPL8, OSR2, OVCH1, PAK4, PANK3, PAPPA2, PARN, PARVG, PBK, PBX2, PCCA, PCDH10, PCDH15, PCDH17, PCDH18, PCDH20, PCDH7, PCDHA11, PCDHA12, PCDHB1, PCDHB10, PCDHB13, PCDHGA7, PCYT1B, PDE11A, PDE3A, PDE4D, PDE8B, PDGFRL, PDIA6, PDZD8, PFAS, PGM2L1, PHACTR2, PHC1, PHTF1, PICK1, PIEZO2, PIGK, PIGL, PIGZ, PIWIL1, PKD1L1, PKHD1, PKHD1L1, PKP1, PLA2G2D, PLA2G2E, PLA2G6, PLA2R1, PLCB4, PLD2, PLEKHA2, PLEKHA7, PLEKHG2, PLK4, PLLP, PLPP1, PMP22, PNLIP, PNPLA3, PNRC1, PODN, POLE, POLH, POLQ, POLR1C, POLR3A, POLR3C, POLR3G, PON3, POT1, PPFIA1, PPFIA4, PPFIBP1, PPP1R12B, PPP4R3A, PPRC1, PPTC7, PRDM1, PRG4, PRICKLE2, PRIMA1, PRIMPOL, PRKAG2, PRKCZ, PRKD2, PRKD3, PRKDC, PRKG1, PRKN, PRORP, PRPF38B, PRPF8, PRR4, PRSS16, PRSS22, PSEN1, PSMC6, PSMD1, PTDSS1, PTK2, PTPN11, PTPRD, PTPRG, PUS7, PUS7L, QRICH2, RAB25, RAB27B, RAB28, RAB3GAP1, RAB5B, RABL3, RAD54L2, RAG1, RAG2, RALGPS1, RANBP17, RANBP3L, RANBP9, RASAL2, RASGRF1, RB1, RBFOX2, RBKS, RBM25, RBM33, RBM39, RBM5, RBMS3, RBP4, RC3H1, RCOR1, RDH16, RELCH, RELN, REPS1, RERE, RETSAT, RFX1, RGL1, RIMS2, RIPK4, RMI1, RNF168, RNF26, ROBO2, ROPN1, RORB, RPA4, RPGR, RPL10, RPS6KA1, RRM1, RRN3, RTCA, RTL3, RTN1, RUFY2, RXFP1, RXFP2, RYR1, RYR2, RYR3, S100PBP, SACK1H, SACM1L, SAMD13, SAMHD1, SART1, SCG5, SCGB1A1, SCN10A, SCN11A, SCYL2, SDF2, SEC14L2, SEC14L5, SEC63, SEMA3A, SEMA3E, SEMG1, SENP1, SERPINB3, SERPINB6, SERPINE2, SERPINH1, SERTAD4, SETBP1, SETD2, SETD4, SETX, SF3A3, SFMBT1, SFRP4, SFTPD, SFXN4, SGCZ, SH2D2A, SHANK2, SHKBP1, SHOC2, SHROOM2, SI, SIGLEC1, SIPA1, SIPA1L2, SIX1, SKP2, SLC12A2, SLC14A1, SLC16A9, SLC17A4, SLC1A5, SLC1A7, SLC23A2, SLC25A13, SLC25A51, SLC26A4, SLC27A5, SLC2A5, SLC35C1, SLC35F3, SLC37A1, SLC45A4, SLC4A5, SLC5A12, SLC6A12, SLC8A3, SLC9A5, SLC9A6, SLCO1B3, SLCO2A1, SLITRK2, SLITRK4, SLITRK6, SLMAP, SMARCB1, SMARCC1, SMC5, SMOC2, SMOX, SMPDL3A, SNAP25, SNAPC3, SNTB2, SNTG2, SNX15, SNX19, SOCS2, SOHLH2, SORCS2, SOWAHC, SP100, SP140, SP8, SPATA17, SPATS2, SPEG, SPMIP8, SPOCK1, SPOP, SPPL2C, SPRED1, SPTA1, SPTBN1, SRRM1, SRRM2, SSX4, ST13, ST14, ST18, ST3GAL3, ST7, STAB2, STAC, STAG1, STARD8, STAT2, STK17A, STK38L, STK4, STRN3, STX8, SULT2B1, SVIL, SYDE2, SYNE2, SYNJ1, SYT17, SYT3, SYTL2, TAAR8, TAC4, TACR3, TAGAP, TAPBPL, TAS2R38, TBC1D1, TBC1D9, TCERG1L, TENM1, TENM2, TENM4, TENT5C, TEX2, TFAM, TFAP2D, TFPI, TG, TGFBR2, THRB, TIMP2, TINAG, TJP3, TLE4, TLL1, TLN2, TLR4, TLR8, TMA7, TMC5, TMCC1, TMCO6, TMED6, TMEM131L, TMEM132B, TMEM38A, TMEM63B, TMPRSS11B, TMPRSS13, TNC, TNFRSF1A, TNNI3K, TNPO1, TNPO2, TNRC6B, TNS4, TOPBP1, TP53, TRABD, TRAF3, TRAFD1, TRAM1L1, TRAPPC5, TRIM10, TRIM17, TRIM29, TRIM47, TRIM6, TRIO, TRPM3, TSC1, TSHR, TSHZ2, TSHZ3, TTC21A, TTC21B, TTF1, TTLL6, TTN, TUBAL3, TUFT1, TUSC3, TXK, TXNDC5, TXNRD1, TYK2, UBA2, UBASH3A, UBE2G1, UBE3A, UBN1, UBTF, UMOD, UMODL1, UNC5B, UNC5C, UNC5D, UNC79, UPF1, UPP1, USH2A, USP10, USP19, USP22, USP26, USP32, USP34, USP6, USP7, USP9X, UTP20, UVRAG, VAV3, VDAC3, VEPH1, VGLL3, VIM, VPS13D, VSIG1, VWA2, WDR1, WDR25, WDR5, WDR54, WDR59, WDR7, WDR74, XBP1, XPO4, ZAN, ZBTB16, ZBTB3, ZBTB33, ZBTB45, ZC3H11A, ZC3H14, ZCWPW2, ZFP36L1, ZFPM2, ZFYVE1, ZMYM4, ZNF148, ZNF319, ZNF329, ZNF416, ZNF417, ZNF423, ZNF430, ZNF431, ZNF462, ZNF483, ZNF484, ZNF492, ZNF527, ZNF530, ZNF559, ZNF569, ZNF595, ZNF630, ZNF646, ZNF667, ZNF700, ZNF749, ZNF761, ZNF83, ZNRF3, ZP1, ZP3, ZRANB3, ZSCAN4, ZSCAN9, ZZEF1

Column: bcj201247x2.xls-S-Table_12-Unnamed_1
Caption: Click here for additional data file
Genes (71): ADAM19, ADAM2, ADAM20, ADAM21, ADAM29, ADAMTS1, ADAMTS14, ADAMTS18, ADAMTS19, ADAMTS2, ADAMTS3, ADAMTS4, ADAMTS5, ADAMTS9, AKAP11, AKAP8, AKAP9, ARAF, BAD, BRAF, COL11A1, COL12A1, COL14A1, COL16A1, COL17A1, COL18A1, COL19A1, COL22A1, COL4A1, COL4A4, COL4A5, COL5A1, COL6A3, COL7A1, COL8A1, COL9A1, COL9A2, DAB1, EGFR, ERBB3, IGF1R, ILK, IRS4, ITGA10, ITGA6, ITGA7, ITGB1, ITGB5, ITGB6, JAKMIP1, KRAS, LAMA1, LAMA3, LAMA5, LAMB1, LAMB2, LAMC1, LAMC2, MAP2K2, MMP15, MTOR, NTRK1, NTRK2, PAK6, PIK3CA, RAF1, RELN, SHC4, STAT3, TLN2, TYK2

Column: bcj201247x2.xls-S-Table_13-Unnamed_0
Caption: Click here for additional data file
Genes (71): ADAM29, ADAMTS1, ADAMTS18, ADAMTS19, ADAMTS2, ADAMTS9, ADAMTSL1, AKAP1, ALOX12B, BCAN, BRAF, CAMTA1, CDH11, CELSR2, CHIA, COL10A1, COL12A1, COL16A1, COL17A1, COL6A3, COL7A1, DCHS1, DCHS2, EGFR, EPHA8, EPHB2, ERBB3, GPC6, GRK2, HK3, HS6ST3, HSD17B1, IGF1R, IKBKE, ITGA10, ITGB1, KRAS, LAMA5, LAMB1, LAMB2, LRFN5, MAP2K2, MMP15, MUC4, NCAM2, NRAS, NRXN1, NSD2, NTRK1, NTRK2, PCDH10, PCDH15, PCDH17, PCDH20, PCDHGA7, RELN, SDK1, SIGLEC1, SLAMF1, SPOCK1, STAM2, TENM1, TENM4, TGFBR2, THBS1, THSD7A, TLN2, TNC, TTN, TYK2, VCAN

Column: bcj201247x2.xls-S-Table_14-Unnamed_0
Caption: Click here for additional data file
Genes (69): ADAM29, ADAMTS1, ADAMTS18, ADAMTS19, ADAMTS2, ADAMTS9, ADAMTSL1, AKAP1, ALOX12B, BCAN, BRAF, CAMTA1, CDH11, CELSR2, CHIA, COL12A1, COL16A1, COL17A1, COL6A3, COL7A1, DCHS1, DCHS2, EGFR, EPHA8, EPHB2, ERBB3, GPC6, GRK2, HK3, HS6ST3, HSD17B1, IGF1R, IKBKE, ITGA10, ITGB1, KRAS, LAMA5, LAMB1, LAMB2, LAMC1, LRFN5, MAP2K2, MMP15, MUC4, NCAM2, NRAS, NRXN1, NSD2, NTRK2, PCDH10, PCDH15, PCDH17, PCDH20, RELN, SDK1, SIGLEC1, SLAMF1, SPOCK1, STAM2, TENM1, TENM4, TGFBR2, THBS1, THSD7A, TLN2, TNC, TTN, TYK2, VCAN

Column: bcj201247a.nxml--Gene
Caption: correlated with mRNA expression, chromosomal copy number changes and copy neutral loss of heterozygosity (**Tables 3a and b**)  Correlation of selected mutations in RTKs and adhesion molecules with gene expression, CN changes and copy neutral LOH(A)IGF1RNTRK2NTRK1EGFRERBB3(B)SDK1LRFN5DCHS2SIGLEC1PCDHGA7PCDH10THBS1BCANLAMB2CAMTA1ADAMTS2LAMA5TNCADAMTS19COL12A1CDH11CELSR2ITGB1PCDH20RELN
Genes (25): ADAMTS19, ADAMTS2, BCAN, CAMTA1, CDH11, CELSR2, COL12A1, DCHS2, EGFR, ERBB3, IGF1R, ITGB1, LAMA5, LAMB2, LRFN5, NTRK1, NTRK2, PCDH10, PCDH20, PCDHGA7, RELN, SDK1, SIGLEC1, THBS1, TNC
